Paper: PMC2950081
Gene lists read by software from the paper's tables and supplementary files (Rummagene). Names were converted to human gene symbols, whatever the organism studied; row order is not kept.

Column: msb201053-s5.xls-Node_attributes-CDK
Caption: Supplementary Table V
Genes (7): CDK1, CDK2, CDK3, CDK4, CDK5, CDK7, CDK8
